Paper: PMC5342389
Gene lists read by software from the paper's tables and supplementary files (Rummagene). Names were converted to human gene symbols, whatever the organism studied; row order is not kept.

Column: oncotarget-07-54897-s002.docx-0-Ambit_Gene_Symbol
Genes (349): AAK1 ABL2 ACVR1 ACVR1B ACVR2A ACVR2B ACVRL1 AKT1 AKT2 AKT3 ALK ANKK1 AURKA AURKB AURKC AXL BLK BMP2K BMPR1A BMPR1B BMPR2 BMX BRAF BRSK1 BRSK2 BTK BUB1 CAMK1 CAMK1D CAMK1G CAMK2A CAMK2B CAMK2D CAMK2G CAMK4 CAMKK1 CAMKK2 CASK CDC42BPA CDC42BPB CDC42BPG CDK11A CDK11B CDK13 CDK14 CDK15 CDK16 CDK17 CDK18 CDK2 CDK3 CDK5 CDK7 CDK8 CDK9 CDKL1 CDKL2 CDKL3 CDKL5 CHEK1 CHEK2 CHUK CILK1 CIT CLK1 CLK2 CLK3 CLK4 COQ8A COQ8B CSF1R CSK CSNK1A1 CSNK1A1L CSNK1D CSNK1E CSNK1G1 CSNK1G2 CSNK1G3 CSNK2A1 CSNK2A2 DAPK1 DAPK2 DAPK3 DCLK1 DCLK2 DCLK3 DDR1 DDR2 DMPK DSTYK DYRK1A DYRK1B DYRK2 EGFR EIF2AK1 EIF2AK2 EPHA1 EPHA2 EPHA3 EPHA4 EPHA5 EPHA6 EPHA7 EPHA8 EPHB1 EPHB2 EPHB3 EPHB4 EPHB6 ERBB2 ERBB3 ERBB4 ERN1 FER FES FGFR1 FGFR2 FGFR3 FGFR4 FGR FLT1 FLT3 FLT4 FRK FYN GAK GRK1 GRK4 GRK7 GSK3A GSK3B HASPIN HCK HIPK1 HIPK2 HIPK3 HIPK4 HUNK IGF1R IKBKB IKBKE INSR INSRR IRAK1 IRAK3 IRAK4 ITK KDR KIT LATS1 LATS2 LCK LIMK1 LIMK2 LRRK2 LTK LYN MAK MAP2K1 MAP2K2 MAP2K3 MAP2K4 MAP2K5 MAP2K6 MAP2K7 MAP3K1 MAP3K10 MAP3K11 MAP3K13 MAP3K15 MAP3K19 MAP3K2 MAP3K20 MAP3K3 MAP3K4 MAP3K5 MAP3K6 MAP3K9 MAP4K1 MAP4K2 MAP4K3 MAP4K4 MAP4K5 MAPK1 MAPK10 MAPK15 MAPK3 MAPK7 MAPK8 MAPK9 MAPKAPK2 MAPKAPK5 MARK1 MARK2 MARK3 MARK4 MAST1 MATK MELK MERTK MET MINK1 MKNK1 MKNK2 MST1 MST1R MTOR MUSK MYLK MYLK2 MYLK4 MYO3A MYO3B NEK1 NEK11 NEK2 NEK3 NEK4 NEK5 NEK6 NEK7 NEK9 NIM1K NLK NTRK1 NTRK2 NTRK3 NUAK1 NUAK2 OSR1 PAK1 PAK2 PAK3 PAK4 PAK5 PAK6 PDGFRA PDGFRB PDPK1 PHKG1 PHKG2 PI4KB PIK3C2B PIK3C2G PIK3CA PIK3CB PIK3CD PIK3CG PIM1 PIM2 PIM3 PIP4K2B PIP4K2C PIP5K1A PIP5K1C PKMYT1 PKN1 PKN2 PLK1 PLK2 PLK3 PLK4 PRKCD PRKCE PRKCH PRKCI PRKCQ PRKD1 PRKD2 PRKD3 PRKG1 PRKG2 PRKX PTK2 PTK2B PTK6 RAF1 RET RIOK1 RIOK2 RIOK3 RIPK1 RIPK2 RIPK4 ROCK1 ROCK2 ROS1 RPS6KB1 SBK1 SGK1 SGK3 SIK2 SIK3 SLK SNRK SRC SRMS SRPK1 SRPK2 SRPK3 STK10 STK11 STK16 STK17A STK17B STK24 STK25 STK26 STK3 STK32A STK32B STK32C STK33 STK35 STK36 STK38L STK39 SYK TAOK1 TAOK2 TAOK3 TBK1 TEC TEK TESK1 TGFBR1 TGFBR2 TIE1 TLK1 TLK2 TNIK TNK1 TNK2 TNNI3K TRPM6 TSSK1B TTK TXK TYRO3 ULK1 ULK2 ULK3 VRK2 WEE1 WEE2 WNK1 WNK3 ZAP70

Column: oncotarget-07-54897-s002.docx-0-Entrez_Gene_Symbol
Genes (378): AAK1 ABL1 ABL2 ACVR1 ACVR1B ACVR2A ACVR2B ACVRL1 AKT1 AKT2 AKT3 ALK ANKK1 AURKA AURKB AURKC AXL BLK BMP2K BMPR1A BMPR1B BMPR2 BMX BRAF BRSK1 BRSK2 BTK BUB1 CAMK1 CAMK1D CAMK1G CAMK2A CAMK2B CAMK2D CAMK2G CAMK4 CAMKK1 CAMKK2 CASK CDC42BPA CDC42BPB CDC42BPG CDK11A CDK11B CDK13 CDK14 CDK15 CDK16 CDK17 CDK18 CDK19 CDK2 CDK3 CDK4 CDK5 CDK7 CDK8 CDK9 CDKL1 CDKL2 CDKL3 CDKL5 CHEK1 CHEK2 CHUK CILK1 CIT CLK1 CLK2 CLK3 CLK4 COQ8A COQ8B CSF1R CSK CSNK1A1 CSNK1A1L CSNK1D CSNK1E CSNK1G1 CSNK1G2 CSNK1G3 CSNK2A1 CSNK2A2 DAPK1 DAPK2 DAPK3 DCLK1 DCLK2 DCLK3 DDR1 DDR2 DMPK DSTYK DYRK1A DYRK1B DYRK2 EGFR EIF2AK1 EIF2AK2 EIF2AK4 EPHA1 EPHA2 EPHA3 EPHA4 EPHA5 EPHA6 EPHA7 EPHA8 EPHB1 EPHB2 EPHB3 EPHB4 EPHB6 ERBB2 ERBB3 ERBB4 ERN1 FER FES FGFR1 FGFR2 FGFR3 FGFR4 FGR FLT1 FLT3 FLT4 FRK FYN GAK GRK1 GRK4 GRK7 GSK3A GSK3B HASPIN HCK HIPK1 HIPK2 HIPK3 HIPK4 HUNK IGF1R IKBKB IKBKE INSR INSRR IRAK1 IRAK3 IRAK4 ITK JAK1 JAK2 JAK3 KDR KIT LATS1 LATS2 LCK LIMK1 LIMK2 LRRK2 LTK LYN MAK MAP2K1 MAP2K2 MAP2K3 MAP2K4 MAP2K5 MAP2K6 MAP2K7 MAP3K1 MAP3K10 MAP3K11 MAP3K12 MAP3K13 MAP3K15 MAP3K19 MAP3K2 MAP3K20 MAP3K3 MAP3K4 MAP3K5 MAP3K6 MAP3K7 MAP3K9 MAP4K1 MAP4K2 MAP4K3 MAP4K4 MAP4K5 MAPK1 MAPK10 MAPK11 MAPK12 MAPK13 MAPK14 MAPK15 MAPK3 MAPK4 MAPK6 MAPK7 MAPK8 MAPK9 MAPKAPK2 MAPKAPK5 MARK1 MARK2 MARK3 MARK4 MAST1 MATK MELK MERTK MET MINK1 MKNK1 MKNK2 MST1R MTOR MUSK MYLK MYLK2 MYLK3 MYLK4 MYO3A MYO3B NEK1 NEK11 NEK2 NEK3 NEK4 NEK5 NEK6 NEK7 NEK9 NLK NTRK1 NTRK2 NTRK3 NUAK1 NUAK2 OXSR1 PAK1 PAK2 PAK3 PAK4 PAK5 PAK6 PDGFRA PDGFRB PDPK1 PHKG1 PHKG2 PI4KB PIK3C2B PIK3C2G PIK3CA PIK3CB PIK3CD PIK3CG PIM1 PIM2 PIM3 PIP4K2B PIP4K2C PIP5K1A PIP5K1C PKMYT1 PKN1 PKN2 PLK1 PLK2 PLK3 PLK4 PRKAA1 PRKAA2 PRKACA PRKACB PRKCD PRKCE PRKCH PRKCI PRKCQ PRKD1 PRKD2 PRKD3 PRKG1 PRKG2 PRKX PRP4K PTK2 PTK2B PTK6 RAF1 RET RIOK1 RIOK2 RIOK3 RIPK1 RIPK2 RIPK4 ROCK1 ROCK2 ROS1 RPS6KA1 RPS6KA2 RPS6KA3 RPS6KA4 RPS6KA5 RPS6KA6 RPS6KB1 SBK1 SGK1 SGK3 SIK1 SIK2 SLK SNRK SRC SRMS SRPK1 SRPK2 SRPK3 STK10 STK11 STK16 STK17A STK17B STK24 STK25 STK26 STK3 STK32A STK32B STK32C STK33 STK35 STK36 STK38 STK38L STK39 STK4 SYK TAOK1 TAOK2 TAOK3 TBK1 TEC TEK TESK1 TGFBR1 TGFBR2 TIE1 TLK1 TLK2 TNIK TNK1 TNK2 TNNI3K TRPM6 TSSK1B TTK TXK TYK2 TYRO3 ULK1 ULK2 ULK3 VRK2 WEE1 WEE2 WNK1 WNK3 YES1 ZAP70
